Source: Rummagene, which extracts columns of genes from supplementary tables. Genes are given as human symbols even where the study used another organism, and not in the table's order.

Genes (1309): AAAS, AADAT, AARS2, AASS, ABCC4, ABCG2, ACD, ACKR3, ACOT4, ACSL4, ACTL6A, ADAMTSL1, ADAT2, ADCY3, ADISSP, ADORA2B, AGAP6, AGPAT1, AIRIM, AKAP19, AKAP7, ALDH18A1, ALDH1A1, ALDH1B1, ALDH1L2, ALKBH2, ALMS1, AMER1, AMIGO2, AMPD2, ANKLE1, ANKRD33B, ANKRD36, ANKRD36C, ANKRD45, ANLN, ANOS1, ANPEP, ANTXR1, AOX1, AP3M2, APEX1, APLN, APOO, ARHGAP11A, ARHGAP11B, ARHGAP19, ARHGAP25, ARHGAP33, ARHGDIB, ARHGEF19, ARHGEF25, ARHGEF39, ARK2C, ARL13B, ARMCX2, ARSJ, ASF1B, ASPHD2, ASPM, ATAD2, ATAD5, ATG4C, ATM, AUNIP, AURKA, AURKB, AUTS2, B3GALNT1, B4GALNT4, B9D1, BAG2, BARD1, BBS5, BCAM, BCHE, BCL2L12, BCL9, BDKRB2, BEND3, BIRC5, BLM, BLMH, BMERB1, BMP4, BOC, BORA, BRCA1, BRCA2, BRIP1, BRIX1, BST2, BTN3A2, BTN3A3, BUB1, BUB1B, BUD13, BZW2, C11orf24, C14orf132, C18orf54, C19orf44, C21orf58, C4orf46, C5, C5orf34, C8orf88, CA12, CACNB1, CAD, CALHM2, CAMK2N2, CASP2, CAV1, CBR3, CBX2, CBX5, CC2D2A, CCBE1, CCDC137, CCDC138, CCDC150, CCDC152, CCDC18, CCDC184, CCDC34, CCDC57, CCDC71, CCDC74A, CCDC74B, CCDC77, CCDC8, CCL2, CCL28, CCNA2, CCNB1, CCNB2, CCNE2, CCNF, CCP110, CD1D, CD274, CD320, CDC20, CDC25A, CDC25C, CDC45, CDC6, CDC7, CDCA2, CDCA3, CDCA5, CDCA7, CDCA7L, CDCA8, CDH11, CDH24, CDHR1, CDK1, CDK18, CDK20, CDK4, CDK6, CDKL1, CDKN2C, CDKN3, CDR2, CDT1, CENPA, CENPE, CENPF, CENPH, CENPI, CENPK, CENPL, CENPM, CENPN, CENPO, CENPP, CENPQ, CENPS-CORT, CENPU, CENPV, CENPW, CEP126, CEP128, CEP135, CEP15, CEP152, CEP164, CEP192, CEP290, CEP41, CEP55, CEP57L1, CEP72, CEP78, CEP83, CERS6, CETN3, CFAP119, CFAP300, CFAP58, CFAP97, CGAS, CGREF1, CHAC2, CHAF1A, CHAF1B, CHAMP1, CHCHD4, CHEK1, CHEK2, CHPT1, CHRFAM7A, CHRNA5, CHST10, CHTF18, CIBAR1, CIDEB, CIP2A, CIT, CKAP2, CKAP2L, CKS1B, CKS2, CLDN11, CLMP, CLSPN, CLXN, CMPK2, CMSS1, CMTM7, CNOT9, CNPY4, CNTLN, CNTNAP2, CNTRL, COL12A1, COL18A1, COL27A1, COL8A1, COPS3, COQ8A, CPAP, CPNE7, CPS1, CPVL, CREB3L2, CREB5, CRIP2, CRISPLD1, CSE1L, CSF3, CSMD3, CSPG4, CSRNP3, CTNNAL1, CTPS1, CTRL, CWF19L1, CYBRD1, CYP24A1, CYP27B1, CYP2J2, CYP2U1, DAB2, DAB2IP, DARS2, DBF4, DBF4B, DCAF4, DCK, DCLRE1B, DCTPP1, DDIAS, DDIT4L, DDN, DDX11, DDX39B, DEF6, DEK, DENND2A, DENND2B, DEPDC1, DEPDC1B, DERL3, DHFR, DHODH, DHRS4L2, DHTKD1, DHX33, DHX34, DHX37, DIAPH3, DKC1, DLGAP5, DLK2, DLL1, DLL3, DLX1, DNA2, DNAAF3, DNAI3, DNAJC9, DNM1, DNMT1, DNMT3B, DOCK10, DOCK11, DOCK2, DPF1, DPH2, DPYSL3, DRC11, DSCC1, DSN1, DTL, DTNB, DTYMK, DUSP11, DUSP9, DUT, DYNC2H1, DYNC2I2, DYRK3, DZIP1, DZIP1L, E2F1, E2F7, E2F8, EARS2, ECT2, EDARADD, EDNRA, EEF1E1, EEF2K, EFCAB11, EFEMP1, EFHC1, EFNB3, EHD3, EIF5A2, ELAVL2, ELOVL6, ELP5, EMC9, EME1, EMILIN2, ENOX1, EOMES, EPGN, EPSTI1, ERCC6L, ERI2, ERVMER34-1, ESCO2, ESPL1, ETV1, EXO1, EXOSC2, EXOSC8, EXOSC9, EZH2, FADS1, FAM111A, FAM111B, FAM13C, FAM156A, FAM161A, FAM167A, FAM216A, FAM229B, FANCA, FANCB, FANCC, FANCD2, FANCG, FANCI, FANCL, FANCM, FAR1, FAR2, FARSB, FAXC, FBF1, FBL, FBXO17, FBXO4, FBXO5, FBXW8, FCMR, FEN1, FEZ1, FGF1, FGFR3, FHOD3, FIGNL1, FIRRM, FKBP11, FLVCR1, FNDC10, FOLR3, FOXE1, FOXM1, FOXRED1, FOXRED2, FRS3, FSD1, FSD1L, FST, FUS, FUT4, FZD1, FZD10, FZD2, FZD9, G2E3, GAL3ST4, GAREM2, GARNL3, GART, GASK1B, GBP1, GCFC2, GDAP1, GEMIN4, GEMIN5, GEN1, GGH, GINS1, GINS2, GINS3, GINS4, GJA1, GLB1L3, GLDC, GLI3, GLT8D2, GLUL, GMNN, GMPS, GNG11, GNG2, GNL3, GOLGA8B, GOLIM4, GPATCH4, GPC2, GPC4, GPD2, GPR161, GPR3, GPR63, GPR68, GPX2, GPX8, GRB14, GRIA1, GSDMD, GSDME, GSR, GSTCD, GTF2H2C, GTF2H2C_2, GTF2H3, GTSE1, H2AX, H2AZ1, HADH, HAGHL, HASPIN, HAUS1, HAUS4, HAUS5, HAUS6, HAUS7, HAUS8, HDHD5, HEATR1, HELLS, HENMT1, HERC5, HIVEP3, HJURP, HLTF, HMGB1, HMGB2, HMGN2, HMMR, HNRNPA1, HNRNPDL, HNRNPH1, HOXB2, HOXC5, HPDL, HPRT1, HROB, HS6ST2, HSD17B6, HSP90AB1, HSPA2, HSPD1, HSPE1, HYLS1, ICA1L, ICAM5, ICOSLG, IFI16, IFI44, IFI44L, IFIT1, IFIT2, IFIT3, IFRD2, IFT25, IFT56, IFTAP, IGFLR1, IGSF9, IKBIP, IL12RB2, IL31RA, IL7R, IMPACT, IMPDH2, INCENP, INKA1, INSYN2B, IPO4, IPO9, IQCH, IQGAP3, IRAK1BP1, IRX1, ISM1, ISOC2, ITGA4, ITGB3BP, ITPRIPL1, JAG2, KATNB1, KBTBD6, KCNJ15, KCNMA1, KCNQ5, KCNS2, KCNS3, KCTD3, KDM4D, KICS2, KIF11, KIF14, KIF15, KIF18A, KIF18B, KIF20A, KIF20B, KIF22, KIF23, KIF24, KIF2C, KIF4A, KIFC1, KIRREL1, KITLG, KLHL13, KNL1, KNSTRN, KNTC1, KPNA2, KRABD1, KREMEN1, KRT222, L1TD1, L3HYPDH, LAMA1, LARGE2, LBHD1, LCP1, LDHB, LEF1, LETM2, LFNG, LGALS9C, LGR4, LIG1, LIN9, LIX1L, LMNB1, LMNB2, LNP1, LOXL2, LPAR1, LPAR6, LPCAT3, LRIG1, LRP8, LRR1, LRRC34, LRRC37A, LRRCC1, LRRN4, LSG1, LSM2, LSM5, LTB4R2, LTBP4, LY75-CD302, LYAR, LYLDT1, LZTS1, M1AP, MACROH2A2, MAD2L1, MAGOHB, MAN1A1, MANEA, MAP1B, MAP3K14, MAP7D2, MAP9, MAPDA, MAPK8IP1, MARS2, MASTL, MBNL3, MCM10, MCM2, MCM3, MCM4, MCM5, MCM6, MCM7, MCM8, MCMBP, MCUB, MDC1, MDH1B, MECOM, MELK, MEST, METAP1D, METTL17, METTL8, MEX3A, MID1, MIS18A, MIS18BP1, MKI67, MLH1, MLLT3, MMS22L, MND1, MNS1, MOB3B, MOCOS, MOCS1, MOXD1, MPHOSPH9, MPP1, MPP3, MPP4, MPV17L, MRC2, MRM1, MRPL11, MRPL42, MRPL9, MRPS27, MRRF, MRTO4, MSANTD2, MSANTD4, MSH2, MSH5, MSH6, MSRB3, MT2A, MTBP, MTCL1, MTFR2, MTHFD1, MTPAP, MTR, MTRR, MUTYH, MX2, MXRA5, MYBBP1A, MYBL1, MYBL2, MYC, MYCBPAP, MYH15, MYO19, MZT1, NAA40, NAF1, NARS2, NASP, NAT10, NAV1, NCAPD2, NCAPD3, NCAPG, NCAPG2, NCAPH, NCAPH2, NCR3LG1, NDC1, NDC80, NEIL2, NEIL3, NEK2, NEMP1, NEMP2, NETO2, NEU3, NEXN, NFIB, NFIC, NFIX, NFXL1, NGF, NHS, NIBAN1, NID1, NINL, NKD1, NKX3-1, NLE1, NME1, NMU, NOC3L, NOL6, NOLC1, NOM1, NOP16, NOP56, NOP58, NOS1, NPHP1, NPHP4, NPM1, NPM3, NPRL3, NR1H3, NR2C2AP, NREP, NRG1, NRGN, NRK, NRM, NSD2, NSMCE4A, NT5C, NT5DC3, NUCKS1, NUCLEOLIN, NUDCD1, NUDT1, NUDT11, NUDT15, NUF2, NUP107, NUP35, NUP37, NUP43, NUP85, NUP93, NUSAP1, NXPE3, NXPH4, NXT1, OAS1, OAS2, OAS3, OBI1, ODF2, OIP5, ORC1, ORC6, OSBPL6, OTULINL, OXCT1, P3H2, PA2G4, PABIR2, PABPC1L, PABPC4, PACRGL, PADI3, PAGR1, PAICS, PAK1IP1, PALLD, PALM2AKAP2, PALMD, PAN2, PAPSS2, PARP1, PARP11, PARP3, PARPBP, PARVB, PASK, PAXBP1, PAXIP1, PBK, PCDHAC2, PCED1B, PCLAF, PCNA, PCSK9, PCYOX1L, PCYT1B, PDE4D, PDE5A, PDK1, PDK3, PDPN, PDSS1, PEAR1, PEG10, PER3, PFAS, PFKM, PGAP4, PHF19, PHGDH, PIAS1, PIF1, PIGBOS1, PIGW, PIK3C2G, PIMREG, PINX1, PKMYT1, PKN3, PKP4, PLA2G4A, PLAGL1, PLCB2, PLCD4, PLCH2, PLCL2, PLEKHA4, PLEKHG4, PLK1, PLK4, PLPPR5, PLTP, PMP22, PMS1, PNPT1, POC1A, POGLUT3, POLA1, POLA2, POLD1, POLD2, POLD3, POLE, POLE2, POLE3, POLQ, POLR1A, POLR1E, POLR1G, POLR3G, PON3, POP5, POSTN, POT1, PPAN, PPARGC1B, PPAT, PPIH, PPP1R3C, PPP2R3B, PPRC1, PRC1, PRDM5, PRDM8, PRELID3A, PRIM1, PRIM2, PRIMPOL, PRKAA2, PRKACB, PRKCQ, PRKDC, PRMT1, PRMT3, PROB1, PROCR, PROSER3, PRPF40B, PRPS1, PRPS2, PRR11, PRR3, PRR5L, PRSS23, PRTFDC1, PRUNE2, PSAT1, PSIP1, PSMB9, PSMC3IP, PSME3IP1, PSMG1, PSMG4, PSRC1, PTCD2, PTER, PTGER4, PTGS1, PTMA, PTPN18, PTPN20, PTPRZ1, PTTG1, PUM3, PURB, PUS1, PUS7, PYCR1, PYCR3, PYGO1, QNG1, QSER1, QTRT1, QTRT2, R3HDM1, RAB36, RAB3B, RABEPK, RABL2A, RABL2B, RAC3, RACGAP1, RAD18, RAD23A, RAD51, RAD51AP1, RAD51C, RAD52, RAD54B, RAD54L, RADX, RANBP1, RANBP17, RASL10B, RASL11B, RBFA, RBL1, RBMX, RCC1, RCCD1, RECQL, RECQL4, REEP2, RELL1, RFC2, RFC3, RFC4, RFC5, RFLNB, RFWD3, RFX2, RGMB, RGS4, RHNO1, RHOBTB2, RIF1, RIN1, RMI1, RMI2, RNASEH2A, RNASEH2B, RNF138, ROBO1, ROR2, RPA3, RPGRIP1L, RPL22L1, RPL39L, RPP40, RPUSD4, RRM1, RRM2, RRP9, RRS1, RTEL1, RTN4RL1, RUMY1, RUMY2, RUMY3, RUVBL1, RXYLT1, S100A2, S1PR3, SAAL1, SACK1D, SACS, SAMD5, SANBR, SAP30, SART3, SASS6, SAXO6, SCARA3, SCARB1, SCLY, SCMH1, SCN2A, SCN4B, SDK1, SEMA3D, SENP1, SERP2, SERPINE1, SETMAR, SF3A3, SFXN2, SGO1, SGO2, SH2B3, SH2D5, SH3RF2, SHCBP1, SIGMAR1, SIMC1, SKA1, SKA3, SKP2, SLC13A3, SLC16A5, SLC16A7, SLC16A9, SLC17A9, SLC19A1, SLC1A4, SLC25A10, SLC25A13, SLC25A19, SLC25A32, SLC25A37, SLC27A5, SLC29A1, SLC2A4, SLC2A4RG, SLC35D4, SLC35F2, SLC38A4, SLC43A1, SLC4A7, SLC68A1, SLC8A1, SLF1, SLFN11, SLFN13, SLIT2, SLIT3, SMC1A, SMC2, SMC4, SMC6, SMIM11, SMO, SMYD2, SMYD5, SNAI2, SNCA, SNRNP25, SNRPD1, SNRPF, SNRPG, SNX10, SORBS1, SORD, SORL1, SOX11, SOX6, SP100, SPA17, SPAG5, SPATA6, SPC24, SPC25, SPDL1, SRM, SRSF1, SRSF2, SRSF3, SRSF7, SSRP1, STAC, STARD9, STEAP2, STIL, STK32B, STK32C, STK33, STK36, STMN1, SUPT16H, SUV39H1, SUV39H2, SYK, SYNE3, SYNPO, SYT1, SYT8, TACC3, TAF1A, TAF1C, TAF4B, TAF5L, TAMM41, TASOR2, TBC1D1, TBC1D31, TBC1D32, TBC1D5, TCEAL7, TCERG1, TCF19, TCF4, TCF7L1, TCOF1, TCTN2, TEAD2, TEAD4, TEDC1, TEDC2, TELO2, TENM2, TFAP2B, TFAP4, TGFB2, TGFBR3, TGS1, THBS1, THBS2, THNSL1, THOC1, THOC6, THSD1, THY1, THYN1, TICRR, TIMELESS, TIMM21, TIPIN, TK1, TLL1, TLR3, TMEM131L, TMEM14A, TMEM164, TMEM200B, TMEM201, TMEM204, TMEM237, TMEM97, TMPO, TMSB15B, TMT1A, TNC, TNFSF10, TNFSF4, TNS1, TOE1, TOMM40, TOMM40L, TONSL, TOP1MT, TOP2A, TOPBP1, TOR3A, TP53, TP53AIP1, TP63, TPX2, TRA2B, TRAF5, TRAIP, TRAM2, TRERF1, TRIM22, TRIM34, TRIM47, TRIM5, TRIM59, TRIP13, TRMT10B, TROAP, TSEN2, TSPAN4, TSPAN5, TTC27, TTF2, TTI1, TTK, TTLL12, TTLL7, TTYH2, TUB, TUBA1B, TUBA1C, TUBB, TUBGCP4, TUSC1, TWIST2, TWSG1, TYMS, UBA7, UBE2C, UBE2S, UBE2T, UBR7, UBXN10, UBXN8, UCHL1, UCK2, UGT8, UHRF1, UNG, UPF3B, UQCC2, URB1, URB2, USP1, USP13, USP18, USP9Y, UTP20, UTP4, UTRN, VCAN, VPS4A, VRK1, VSIG1, WASF3, WDHD1, WDR17, WDR3, WDR35, WDR4, WDR41, WDR54, WDR62, WDR75, WDR76, WDR90, WNT5A, WRAP53, XRCC2, XRCC3, XRRA1, YEATS4, ZBED3, ZBTB12, ZBTB24, ZC3HC1, ZDHHC8, ZFP42, ZFP64, ZGRF1, ZNF124, ZNF146, ZNF182, ZNF202, ZNF215, ZNF280B, ZNF287, ZNF296, ZNF300, ZNF311, ZNF354C, ZNF367, ZNF37A, ZNF395, ZNF449, ZNF462, ZNF473, ZNF480, ZNF488, ZNF492, ZNF496, ZNF512, ZNF519, ZNF525, ZNF572, ZNF619, ZNF621, ZNF714, ZNF829, ZNF883, ZNF90, ZNF93, ZRANB3, ZSCAN12, ZWILCH, ZWINT, ZYG11A
Column: mmc5.xlsx-PIAS1_KD_down-Table_S4_Differentially_expressed_genes_with_PIAS1_knockdown_in_the_progenitors_state_Related_to_Figure_5

Genes (403): ABCB9, ABCD1, ABTB2, ACE2, ACER2, ADAM8, ADAMTS17, AGR2, AKR1B1, AKR1C3, ALAS1, ALDH8A1, ALPP, AMDHD2, AMIGO3, ANKDD1B, ANKRD33, ANKRD39, ANKRD46, AP3S2, APOBEC3A, AQP11, AQP3, ARC, ARHGAP44, ARL11, ARRDC2, ARRDC4, ASB9, ASF1A, ASIC3, ATAD3C, ATG9B, ATOSA, AURKC, B3GALT4, B3GNT8, BCL2A1, BCL2L11, BMF, BMP6, BSCL2, BTN2A2, C10orf95, C11orf91, C1orf210, C1orf74, C2CD4D, C3orf52, C6orf15, CACFD1, CACNB4, CALHM5, CAMSAP3, CAPN8, CASP9, CAT, CBARP, CBX6, CBX8, CCDC134, CCDC71L, CCN2, CD180, CD52, CDKN1A, CDKN1B, CDYL, CEMIP2, CFB, CFLAR, CGN, CHADL, CHMP4B, CHP2, CHPF, CHRNA9, CIDEA, CLCF1, CLDN23, CLDN4, CLDN7, CNNM3, COL5A3, COL6A1, COXFA4L3, CRYAB, CSF2RB, CTSB, CTSF, CTSH, CTSL, CTXN1, CYBA, CYSRT1, DAW1, DCUN1D3, DEFB4A, DEPP1, DHDH, DLL4, DNAH3, DNAJC28, DNAJC30, DNALI1, DPP4, DUSP10, EEIG1, EGR3, ELF3, EMC10, ENPP4, ENTPD3, EPHB3, EPHX3, ERV3-1, ERVV-2, EVA1B, FADS3, FAM47E-STBD1, FASTKD5, FBXO10, FBXO32, FCHO2, FES, FGD2, FMN1, FN3K, FOXQ1, FRG2C, FTH1, FTL, FUCA1, FXYD5, G0S2, GAL, GALR2, GAST, GBP1, GBP2, GCH1, GDF15, GJB4, GLIPR1, GLIPR2, GLRX, GOLT1A, GPRASP2, GPRASP3, GPRC5A, GRB2, GRB7, GRHL3, H2BC12, H4C5, HAP1, HBEGF, HCAR2, HES1, HILPDA, HMOX1, HSD17B2, HSD3B1, HSPB1, ID1, ID3, IDS, IER2, IGFN1, IKBKE, IL1B, IL1R1, IL32, IL36B, IPPK, IRF1, ISCU, ITPKC, ITPR1, JUNB, KCNC3, KCNK13, KCNS1, KISS1, KLF11, KLF9, KLHL11, KLK4, KLK6, KLK9, KPNA7, KRT31, KRT33B, KRT34, KRT37, KRT7, KRT81, KRTAP2-3, KYNU, LAMA2, LATS2, LCE3C, LCN2, LGI3, LIF, LIN7B, LMO2, LMTK3, LNX1, LRG1, LSR, LYN, MANSC1, MAPK8IP2, MARCKSL1, MCOLN1, MEOX1, METRNL, MFAP3L, MGARP, MIDN, MLPH, MLYCD, MMP1, MMP15, MUC20, MXD1, MYCN, MYH14, NAGK, NAP1L5, NAT1, NDRG2, NECTIN2, NECTIN4, NEFM, NEURL1, NKAPL, NOD2, NPEPPS, NQO1, NR2F2, NR4A1, NTNG1, NWD2, OAS1, OLAH, OVCA2, P2RX4, PANX2, PARD6A, PARD6B, PARM1, PCDH1, PDCD1LG2, PDK4, PHLDB3, PHOSPHO2-KLHL23, PLA2G15, PLAUR, PLCXD3, PLIN2, PLIN3, PLK3, PLPP2, PPARD, PPCDC, PPP1R3G, PRKCE, PRKCH, PRKG1, PRMT2IP, PRMT9, PRR15, PRR9, PRSS36, PSMG3, PTPRJ, QSOX1, RAB33A, RAB6B, RAD9A, RASSF10, RENBP, RGMA, RGS2, RILP, RIPOR2, RNF122, RNFT1, RNPC3, RPP25, RRAD, RSRP1, S100A12, S100A7, S100A8, S100A9, S100P, SAA1, SAA2, SACK1E, SCAND1, SCN1A, SCNM1, SECTM1, SEMA3B, SEMA6A, SEMA7A, SESTD1, SFT2D2, SHC4, SHLD1, SIGIRR, SLAMF9, SLC12A8, SLC20A2, SLC25A34, SLC25A4, SLC25A45, SLC29A3, SLC2A12, SLC2A5, SLC35F4, SLC38A9, SLC40A1, SLC49A4, SLC60A2, SLC67A2, SMIM5, SMPD1, SNAP29, SOCS1, SOX9, SPATA2L, SPHK1, SPINT1, SPON2, SPRR2A, SPSB1, SQSTM1, SURF1, SYNJ1, SYTL2, TACSTD2, TAGLN, TBCC, TCERG1L, TEC, TICAM2, TJP2, TJP3, TLE3, TM6SF1, TMC1, TMC5, TMCC3, TMEM125, TMEM253, TMPRSS4, TNFRSF10C, TNFSF15, TREX1, TRIM16, TRIM63, TSPAN6, TSPYL5, TST, TTC9, TTYH1, TUSC2, TXNIP, TXNRD1, UBXN11, UNC13D, UNKL, USP35, VASN, VGF, VIPR2, VPS18, VRK3, VSIG10, VTCN1, VWA1, VWF, WASL, WDR25, XKR8, YPEL3, ZBTB43, ZFAND5, ZG16B, ZGPAT, ZIK1, ZNF101, ZNF117, ZNF408, ZNF425, ZNF821, ZNHIT2, ZP4, ZSCAN16
Column: mmc6.xlsx-PIAS1_KD_up-Table_S5_Genes_differentially_expressed_with_PIAS1_knockdown_in_keratinocytes_cultured_in_the_differentiation_condition_Related_to_Figure_5

Genes (640): AACS, AADACL2, AASS, ACACA, ACKR3, ACLY, ACSL4, ACSS1, ACSS2, ADCY3, ADORA2B, AEBP1, AFAP1L1, AGPAT1, AHNAK, AHNAK2, AJAP1, AJUBA, AK7, ALDH1L2, ALDH4A1, ALDH7A1, ALDOC, ALMS1, ALOX15B, AMIGO2, ANKRD33B, ANKRD37, ANLN, ANPEP, ANTXR1, AOX1, APBB2, ARG2, ARHGAP11A, ARHGDIB, ARHGEF10, ARL13B, ARSI, ASPM, ASTN1, ATAD5, ATF2, ATM, ATP11B, ATP13A4, ATP2B4, ATP8B2, AURKA, AURKB, AUTS2, B4GALT6, BACE1, BBOX1, BCAM, BCO2, BIRC5, BIVM, BLM, BLMH, BMERB1, BNC1, BNIP3, BOC, BPIFC, BRCA1, BRCA2, BUB1, BUB1B, C18orf54, C5, C8orf44-SGK3, C8orf88, CA12, CA9, CAD, CAMKK1, CASP14, CAV1, CBX5, CCBE1, CCDC102A, CCDC8, CCDC88A, CCNA2, CCNB1, CCNB1IP1, CCNB2, CD1D, CDC20, CDC25C, CDC45, CDC7, CDCA2, CDCA3, CDCA5, CDCA7, CDCA7L, CDCA8, CDH11, CDHR1, CDK18, CDK6, CDT1, CELSR1, CELSR2, CENPA, CENPF, CENPH, CENPL, CEP128, CEP170, CEP55, CEP83, CERS6, CHEK1, CHEK2, CIT, CKAP2, CKAP2L, CKS2, CLCA2, CLCA4, CLEC2B, CLMP, CNTNAP3, CNTRL, COL12A1, COL17A1, COL18A1, COL27A1, COL4A1, COL4A2, COL4A5, COL4A6, COL5A2, COL7A1, COL8A1, COXFA4L2, CPAP, CPNE7, CPS1, CPVL, CRIP1, CRIP2, CSPG4, CTNNAL1, CTSK, CXCL8, CYBRD1, CYYR1, DARS2, DBF4, DCAKD, DDHD2, DDIAS, DENND5A, DENND5B, DEPDC1, DEPDC1B, DGKD, DGKH, DGLUCY, DHCR24, DIAPH3, DIO2, DIXDC1, DKC1, DKK3, DLGAP5, DLK2, DLL1, DNMT1, DOCK11, DOCK5, DOK7, DPY19L1, DSC1, DSCC1, DSEL, DST, DTL, DTNB, DYNC2H1, DYRK3, DZIP1, EDNRA, EFEMP1, EFNB3, EGFR, EHD2, ELAVL2, ELMOD1, ELOVL5, EME1, EMP3, ERC1, ERCC6L, EVC, EVL, EXO1, F2R, FADS6, FAM20C, FAM43B, FANCA, FANCC, FANCD2, FANCI, FAR1, FASN, FAT2, FBXO17, FBXW8, FDPS, FGF2, FGFBP1, FGFR3, FHOD1, FJX1, FKBP11, FKBP5, FLG, FLG2, FLNA, FLRT2, FOXM1, FOXN3, FRRS1, FSD1L, FZD1, GCOM1, GEN1, GINS1, GINS2, GINS4, GJA1, GLI3, GNAL, GNG2, GOLIM4, GPR155, GPR15LG, GPR161, GSTM1, GTSE1, GUCY1A1, H2AC25, H6PD, HAGHL, HELLS, HIP1, HIVEP1, HJURP, HMMR, HSPA4L, HTR7, HTRA1, IFITM2, IGFBP2, IGFL3, IGSF9, IKBIP, IL11, IL20, INKA1, INSYN1, INTS6L, IPO5, IQGAP3, ITGA3, ITGA4, ITGA6, ITGB4, ITPR2, IVNS1ABP, JAG2, JPH1, KBTBD8, KCNIP3, KCNJ15, KCNMA1, KCNQ5, KCNS3, KCTD4, KIAA0586, KIF11, KIF14, KIF15, KIF18B, KIF20A, KIF20B, KIF23, KIF26B, KIF2C, KIF3C, KIF4A, KIFC1, KIRREL1, KLF12, KLHL23, KLK14, KNTC1, KREMEN1, KRT77, LAMB1, LARGE2, LEF1, LEMD1, LEPR, LFNG, LGR4, LHFPL6, LIG1, LIPM, LIX1L, LMAN1, LMNB1, LONRF1, LOXL2, LRP5, LRP8, LRRC20, LRRC8C, LSS, LTB4R, LTB4R2, LTBP2, LTBP4, LYNX1, MAP1B, MAP3K14, MBNL3, MCM2, MCM6, MCM8, MCTP1, MDC1, MEX3A, MICAL2, MKI67, MLLT3, MND1, MPHOSPH9, MRC2, MSANTD4, MSRB3, MT1G, MT1X, MT2A, MTCL1, MTHFD1, MTHFD2L, MTMR4, MTR, MVD, MXRA5, MYBL1, MYBL2, MYC, MYH10, MYO19, MYO5A, MZT1, NASP, NAV1, NAV2, NCAPD2, NCAPD3, NCAPG, NCAPG2, NCAPH, NCR3LG1, NDC1, NEBL, NEK1, NEK2, NEMP1, NETO1, NFIB, NHS, NID1, NIN, NKX1-2, NNT, NOS1, NPAS1, NPHP4, NPM1, NPRL3, NREP, NRM, NRP2, NSD2, NTM, NTSR1, NUCKS1, NUDT11, NUF2, NUP58, NUPR1, NUSAP1, NXPE3, NXPH4, OBSCN, ODC1, OGFRL1, OIP5, OLFML2A, OSBPL5, OSBPL6, OXCT1, P2RY1, P2RY6, P3H2, P4HA1, PADI3, PALM2AKAP2, PARP1, PCDH7, PCDHAC2, PCED1B, PCSK9, PCYOX1L, PDE4DIP, PDGFA, PDK1, PDPN, PER3, PFKM, PGM1, PHF19, PHF7, PHLDB1, PHTF2, PHYHIP, PIAS1, PIK3C2G, PITPNM3, PITX1, PKD2, PLA2G3, PLA2G4A, PLA2R1, PLAGL1, PLEC, PLEKHA4, PLK1, PLTP, PLXNA2, POC1A, POLD1, POLR1A, POSTN, POU2F2, PPARG, PPARGC1B, PPFIA4, PRC1, PRKDC, PRR11, PRR5L, PSD3, PSIP1, PSRC1, PTGS1, PTPRZ1, PTTG1, PYGL, PYGO1, R3HDM1, RAB7B, RAC3, RACGAP1, RAD51, RAD54L, RAP1GDS1, RAPGEF1, RASSF8, RBL1, RCBTB2, REL, RFLNA, RFX2, RGS18, RHOBTB2, RHOU, RNASE4, RNF138, ROBO1, RPGRIP1L, RPSA2, RRAGD, RTN4RL1, RTTN, RUMY1, RUMY2, RUMY3, S100A2, SACK1C, SAP30, SCARA3, SCARB1, SCMH1, SCN4B, SCNN1B, SDC3, SDK2, SEMA4B, SERPINE1, SGCE, SH2B3, SKA1, SKA3, SKP2, SLC16A5, SLC16A9, SLC1A4, SLC1A6, SLC25A24, SLC25A29, SLC29A1, SLC2A14, SLC2A3, SLC38A1, SLC38A2, SLC39A10, SLC44A5, SLC4A7, SLC5A3, SLC7A1, SLC7A2, SLC7A8, SLC8A1, SLC9B2, SLURP1, SMAD3, SMARCD1, SMC4, SMO, SNAI2, SNCA, SNX29, SORL1, SOX11, SOX12, SPAG5, SPINK7, SPTSSB, STARD4, STC2, STIL, STK32B, STMN1, STMN3, STXBP6, SULT1E1, SUV39H1, SYNM, SYNPO, SYT8, TACC3, TAF4B, TBC1D5, TCF19, TCF7L1, TCOF1, TDRD9, TEAD2, TEAD4, TENM2, TENM4, TGFB2, TGFBR3, THBS2, THSD4, TICRR, TIMELESS, TK2, TMEM131L, TMEM45A, TMEM63C, TMEM97, TNC, TNS1, TOP1MT, TOP2A, TP63, TPTEP2-CSNK1E, TPX2, TRAM2, TRERF1, TRIM59, TRIP13, TRPS1, TSPAN5, TTBK2, TTF2, TWIST2, TWSG1, TYMS, UBE2C, UHRF1, ULK4, UPK1A, USH1G, USP9Y, UST, UTP20, UTRN, VAV2, VCAN, VIM, VSIG1, VSIG8, WDR35, WDR62, WDR76, WNT10A, WNT5A, YEATS2, ZBED6, ZBTB10, ZFP28, ZFP42, ZGRF1, ZNF141, ZNF354C, ZNF367, ZNF395, ZNF449, ZNF462, ZNF496, ZNF525, ZNF569, ZNF705A, ZNF705D, ZNF705G, ZNF732, ZRANB3
Column: mmc6.xlsx-PIAS1_KD_down-Table_S5_Genes_differentially_expressed_with_PIAS1_knockdown_in_keratinocytes_cultured_in_the_differentiation_condition_Related_to_Figure_5

Genes (157): ACAP3, AGPAT2, ALDOA, ANPEP, ANXA1, ANXA2, APC2, ARHGEF18, ARID3A, BEST4, BOP1, BTBD2, C16orf86, C17orf107, C6orf132, CALM2, CASTOR1, CCDC12, CCDC87, CD151, CD59, CDH3, CHAF1A, CHFR, CLEC4M, CLIC1, CLSTN1, CLTA, CNNM1, CNOT3, COL11A2, CORO7, CSTB, CWH43, CYTH4, DCUN1D4, DEFB125, DNAJC17, DRD4, DVL3, EEF2, EFEMP2, EGR3, EHMT1, EIF4G2, EIPR1, EMB, EXD3, FAM240C, FGFR3, FN1, FOSB, FTH1, GJB2, GJB6, GLUL, GNAS, GOLGA3, GPIHBP1, GRHL1, HADHA, HCN2, HDAC4, HDGF, HGH1, ICAM5, IL1A, IL1B, ITGAE, JUP, KDM4B, KLF16, KRT16, KRT6A, KRT6B, LAMC2, LHX1, LHX2, LIMA1, LINGO1, LOC102723713, LOC102724652, LRRC27, LRRC8A, MAD1L1, MEGF6, MICAL3, MMEL1, MYO9B, NAV2, NKPD1, NRF1, NXN, OST4, OTP, P4HB, PANK4, PCDHGB6, PCED1B, PDE2A, PIEZO1, PKM, PLEKHH3, PNKD, PNPLA6, POU6F1, PPP6C, PRKD2, PSAP, PTHLH, PTPRN2, RAB7A, RACK1, RNF212, RPL11, RPL13A, RPL19, RPL23, RPLP0, RPS13, RPS4X, RPS6, RPS9, RRAD, RXRA, S100A2, SAP25, SCAMP4, SERINC2, SH2D6, SLC2A1, SLC38A10, SLC43A2, SLC45A4, SNRNP48, SNRPD2, SPAAR, SPRR1B, SPRYD3, SPTBN4, SUGP2, SULF2, SYF2, TAGLN2, TAS1R3, TBC1D3B, TLX1, TMBIM6, TNS3, TNS4, TP53TG3, TSPAN9, VAMP7, ZNF251, ZNF503, ZNF716, ZNRF4
Column: mmc7.xlsx-PIAS1_ChIP_stable-Unnamed_9

Paper: PMC10794847 (part 2 of 2)
